Paper: PMC12582276
Gene lists read by software from the paper's tables and supplementary files (Rummagene). Names were converted to human gene symbols, whatever the organism studied; row order is not kept.

Column: pnas.2509412122.sd01.xlsx-TableS1-Individual_H1_isoform_abundance_ralative_to_total_H1_in_WT_and_iH1_0-GFP_LSK_and_GMP_cell_extracts_related_to_Fig_2A
Genes (6): H1-0 H1-1 H1-2 H1-3 H1-4 H1-5
